Gene lists read by software from the paper's tables and supplementary files (Rummagene). Names were converted to human gene symbols, whatever the organism studied; row order is not kept.

Genes (8): ATM, KMT2C, MAML2, NOTCH1, PCM1, PIK3CA, SETD2, TRIP11
Column: WO-29-56214.nxml-Table_4-MECA_de_novo

Genes (12): ATR, CREBBP, FAT1, FAT4, FGFR1, HRAS, LIFR, MAML2, MET, NCOA1, NCOA2, PIK3CA
Column: WO-29-56214.nxml-Table_4-Unnamed_2

Genes (9): ATM, ATR, BRCA1, COL2A1, FGFR2, MAML2, MN1, NOTCH1, SMARCA4
Column: WO-29-56214.nxml-Table_4-Unnamed_3

Paper: PMC12224236
